Paper: PMC13589288
Source: Rummagene, which extracts columns of genes from supplementary tables. Genes are given as human symbols even where the study used another organism, and not in the table's order.

Column: NIHMS2190708-supplement-2.xlsx-Table_S1-Table_S1_Gene_signatures_used_in_this_study
Genes (50): AGT APC ARRDC3 ATP1B2 CALM1 CCND2 CLU CPVL DDX3X DHRS7 ENO2 ETV1 FDFT1 FXYD6 GAP43 GAREM2 GLUL GPM6A GRIA2 HAS2 HEPN1 IDH1 IDI1 MAGED1 MAP2 MAPK1IP1L MAPRE2 MARCKS NFIA NONO PCDHGA2 PCMTD2 PIK3R3 PJA2 PLTP PMP2 PNMA2 PTPRZ1 RFXANK RUFY3 SCG2 SDCBP SEC11C SEMA6D SPARCL1 TCF12 TMT1B TSC22D1 TSPAN3 ZNF260

Column: NIHMS2190708-supplement-2.xlsx-Table_S1-Unnamed_1
Genes (128): ACTRT3 ADH5 ALX1 APLP1 ARMC9 ARMCX2 ASCC3 ATP11C BBS9 BCAT1 BCKDHB BMPR1A BOD1 BUB1B C14orf119 CCDC90B CCL26 CCNA2 CCNB1 CCNG1 CDC123 CDC25A CDH6 CENPE CENPH CENPI CHEK2 CPSF3 DACT1 DCUN1D5 DDX1 DEPDC1B DHX15 DIAPH3 DIMT1 DLGAP5 DNMT3B DPH3 DTD1 EIF2AK4 EIF2B3 ERCC2 FANCB FGF2 FST FZD2 GBE1 GDF3 GNL2 GPR176 GPX8 H4C3 HAS2 HAT1 HAUS1 HAUS6 HDAC2 HDX HESX1 HMGA2 HTR7 IARS1 ICMT IGF2BP1 INHBE IPO5 KIF11 KIF20A KIF23 KIF7 LIN28B MCM10 MCM4 MCM6 MED20 MIS18A MMADHC MRPL3 MSH2 MSH6 MTHFD1L MTHFD2 MYCN NDC80 NMNAT2 NREP NUSAP1 ORC1 OSTC PAICS PDHB PFAS PLAA PLRG1 POLE2 PRIM1 RAB3B RAD1 RARS1 RARS2 RIOK2 ROR1 RPF2 RRAS2 SAMM50 SEC11A SIRAL1 SKP2 SLC24A1 SLC25A3 SNRPD3 SNX8 SOHLH2 TARDBP TBC1D16 TBCE TET1 TEX10 TM2D2 TRIM24 TRNT1 TRPC4 UBE2K UGGT2 UTP6 XPOT XRCC5 XXYLT1

Column: NIHMS2190708-supplement-2.xlsx-Table_S1-Unnamed_2
Genes (76): ADAMTS9 ADM AK5 AKAP12 ANK2 ARL4C ARRDC3 ATP5MK ATP6V1E1 BEX3 BNIP3 CA12 CALR CCL2 CD9 CEBPD CHPF COXFA4 DDIT4 ECE1 ENO2 EPAS1 FAIM2 FAM162A FAM20C GADD45B GAPDH HILPDA HMOX1 HSP90B1 HSPA1B HSPA8 HSPB1 HSPH1 IGFBP2 IGFBP5 LDHA LGALS3 LGALS3BP LOX LY6E MDH1 MLLT11 MT1X MT3 MXRA7 NDRG1 NUPR1 OAZ1 OLFM1 P4HA1 PFKP PGK1 PHYHIP PKM PLOD2 PPDPF PRDX2 PXYLP1 PYGL RAB13 RAMP1 SH3BGRL3 SLC2A1 SLC2A3 SLC3A2 SLC6A6 SMIM3 STMN1 SULF2 TPI1 TRIM9 TUBB4A VEGFA VIM ZNF395

Column: NIHMS2190708-supplement-2.xlsx-Table_S1-Unnamed_3
Genes (12): AIRIM DROSHA EWSR1 METTL3 METTL8 POLR3A POLR3G POT1 RBM14 RNGTT TERF2 YTHDC1

Column: NIHMS2190708-supplement-2.xlsx-Table_S1-Unnamed_4
Genes (96): ADAR AQR ATAD5 ATR ATXN2 AURKA BLM BRCA1 BRCA2 BRD2 BRD4 CARM1 CDCA7 CENPA DDX1 DDX11 DDX18 DDX19B DDX21 DDX23 DDX39B DDX43 DDX47 DDX5 DHX9 DNMT3B ERCC6L2 EXOG EXOSC10 EXOSC3 FAM120B FANCA FANCD2 FANCM FMR1 FUS GRSF1 HELLS INO80 KAT8 KDM6B LMNA MDM2 MDM4 MTREX NFAT5 NONO NUCLEOLIN PIF1 PNPT1 PPP1R10 PRIMPOL PRMT5 RBM8A RECQL4 RNASEH1 RNASEH2A RNASEH2B RNASEH2C RNF2 RNPS1 RPA1 RPA2 RPA3 RPRD1B RTEL1 SAP130 SETX SF3A3 SF3B1 SF3B3 SFPQ SIN3A SIRT7 SLU7 SMARCAL1 SMN1 SRPK2 SRSF1 SRSF2 SSBP1 TARDBP TCEA1 TERF1 THOC1 TOP1 TOP3B TP53 U2AF1 USP42 WAS WDR33 WRN XRN2 YTHDF2 ZPR1

Column: NIHMS2190708-supplement-3.xlsx-Table_S2-Unnamed_2
Genes (1628): A2M AAAS AATF ABCD3 ABCF1 ABI1 ABLIM1 ABT1 ACAP1 ACIN1 ACLY ACOT9 ACSL3 ACTB ACTBL2 ACTC1 ACTG1 ACTL6A ACTN1 ACTN4 ACTR10 ACTR1A ACTR2 ACTR3 ADAR ADD1 ADD2 ADD3 ADNP AFAP1 AFAP1L1 AFDN AFG3L2 AGO2 AGRN AHCTF1 AHCY AHDC1 AHNAK AHSG AIF1L AIFM1 AKAP1 AKAP17A ALB ALDH18A1 ALDH7A1 ALDOA ALOX12B ALPL ALYREF AMOT AMOTL1 ANXA1 ANXA2 AP2A1 AP2A2 AP2B1 AP2M1 AP2S1 APTX AQR ARF4 ARG1 ARGLU1 ARHGAP11A ARHGAP21 ARHGEF11 ARHGEF17 ARHGEF2 ARID1A ARID2 ARID3B ARL14EP ARMCX3 ARPC1A ARPC1B ARPC2 ARPC3 ARPC4 ARPC5 ARPC5L ASAP1 ASCC3 ASPH ATAD2 ATAD3A ATAD3B ATAD5 ATAT1 ATF1 ATF7IP ATF7IP2 ATP1A1 ATP5F1A ATP5F1B ATP5F1C ATP5PD ATP5PO ATP6V0A1 ATP6V0D1 ATRX ATXN1L ATXN2L AURKAIP1 AURKB AZGP1 B3GALT6 B3GAT3 BACC1 BAG2 BANF1 BANP BASP1 BAZ1A BAZ1B BAZ2A BCAS2 BCL7A BCLAF1 BLM BMP2K BMS1 BOP1 BPTF BRD1 BRD2 BRD8 BRIX1 BUB3 BUD31 C11orf98 C18orf63 C19orf47 C1QA C1QB C1QBP C1QC C1orf174 C1orf35 C3 C4A C5orf24 C8orf33 CA2 CAAP1 CACNA2D1 CAD CALD1 CALM1 CALML5 CAPRIN1 CAPZA1 CAPZA2 CAPZB CASK CASP14 CBLN1 CBLN4 CBX1 CBX3 CBX5 CBX8 CCAR2 CCDC102A CCDC127 CCDC137 CCDC59 CCDC71L CCDC86 CCDC88C CCNYL1 CCR9 CCT2 CCT3 CCT8 CD109 CD2BP2 CD55 CD59 CDC23 CDC42 CDC42BPA CDC5L CDC73 CDCA8 CDH2 CDK1 CDK11B CDK5RAP3 CDKN2A CDSN CDYL CEBPZ CELF2 CENPB CENPC CENPF CENPV CEP131 CEP170 CFL1 CFL2 CGGBP1 CGN CHAF1A CHAF1B CHAMP1 CHCHD3 CHD4 CHD7 CHEK1 CHERP CHMP1A CHMP2A CHMP4B CHPF2 CHTOP CIP2A CIT CKAP2 CKAP4 CKAP5 CKB CLASP1 CLASP2 CLIC1 CLINT1 CLPB CLTA CLTB CLTC CLU CMAS CMSS1 CNP CNTFR COBL COIL COL11A1 COL5A1 COL5A2 COLGALT1 CORO1B CORO1C CORO2A CORO2B COX4I1 CPS1 CPSF1 CPSF2 CPSF3 CPSF6 CPSF7 CRABP1 CRACD CREB1 CRIP2 CRNKL1 CS CSE1L CSNK1A1 CSNK1D CSNK1E CSNK1G2 CSNK2A1 CSNK2A2 CSNK2B CSRP2 CSTA CSTF3 CTBP2 CTCF CTNNA1 CTNNA2 CTNNB1 CTNND1 CTNND2 CTTN CUEDC1 CYFIP1 DAB2 DACH2 DAPK1 DAPK3 DARS1 DAXX DBN1 DCAF13 DCAF7 DCD DCLK1 DCTN2 DCTN4 DCX DDB1 DDOST DDRGK1 DDX1 DDX10 DDX17 DDX18 DDX20 DDX21 DDX23 DDX24 DDX27 DDX28 DDX31 DDX39A DDX3X DDX41 DDX46 DDX47 DDX5 DDX50 DDX52 DDX54 DDX56 DECR1 DEK DHCR7 DHRS2 DHX15 DHX30 DHX33 DHX36 DHX37 DHX8 DHX9 DIDO1 DIMT1 DIS3 DISC1 DIXDC1 DKC1 DLG1 DLST DMAP1 DNAH1 DNAJA1 DNAJA2 DNAJA3 DNAJB6 DNAJC11 DNAJC13 DNAJC9 DNMT1 DNMT3A DNMT3B DNTTIP2 DOCK7 DPF2 DPM1 DPYSL2 DRG1 DSC1 DSC2 DSG1 DSG2 DSP DSTN DTX4 DYNC1H1 DYNLL1 EBNA1BP2 ECT2 EEF1A1 EEF1B2 EEF1D EEF1G EEF2 EEPD1 EFCAB6 EFHD1 EFHD2 EFR3A EFTUD2 EHMT1 EHMT2 EIF2S3 EIF3E EIF3I EIF4A1 EIF4A3 EIF4E EIF5A EIF5B EIF6 ELAVL1 ELAVL2 ELAVL3 ELOA ELOB ELOC ELOVL1 EMD EMG1 EMSY ENO1 ENY2 EP400 EPB41 EPB41L2 EPB41L3 EPB41L5 EPHA4 EPN2 EPPK1 EPRS1 EPS15 EPS15L1 ERAL1 ERBB3 ERC2 ERH ERLIN1 ETFA ETV3 ETV6 EWSR1 EXOC1 EXOC4 EXOSC1 EXOSC10 EXOSC2 EXOSC3 EXOSC4 EXOSC5 EXOSC6 EXOSC7 EXOSC8 EXOSC9 EZH2 EZR F2 FABP5 FAM133B FARP1 FASN FAU FBL FCF1 FCHO2 FCRL5 FDFT1 FGB FGF2 FGG FHL1 FIP1L1 FLG2 FLII FLNA FLNB FLNC FLOT1 FLOT2 FMR1 FNBP4 FOXK1 FRG1 FSAF1 FSCN1 FTSJ3 FUBP3 FUS FXR1 FXR2 FYN FYTTD1 G3BP1 G3BP2 GANAB GAPDH GAR1 GAS2L3 GATAD2A GATAD2B GCN1 GFAP GHITM GIPC1 GJA1 GLB1 GLG1 GLIPR2 GLUD1 GLUL GLYR1 GNA11 GNAI1 GNAI2 GNAI3 GNAO1 GNAS GNAZ GNB1 GNB2 GNB4 GNG12 GNL2 GNL3 GNL3L GPATCH4 GPC1 GPC4 GPRC5A GPX1 GPX4 GRN GRSF1 GRWD1 GSDMA GSN GTF2I GTF3C1 GTF3C2 GTF3C3 GTF3C4 GTF3C5 GTPBP1 GTPBP10 GTPBP4 GTSE1 GULP1 H1-0 H1-10 H1-2 H1-3 H1-4 H1-5 H2AC20 H2AC21 H2AC4 H2AX H2AZ1 H2BC12L H2BC13 H2BC18 H2BC26 H2BC3 H2BC5 H3-3A H3-7 H3C15 H4C1 HACD3 HADHA HADHB HBA1 HBB HCFC1 HDAC2 HEATR1 HELLS HIC2 HIP1 HLA-C HLTF HMBOX1 HMGA1 HMGA2 HMGCS1 HMMR HNRNPA0 HNRNPA1 HNRNPA2B1 HNRNPA3 HNRNPAB HNRNPC HNRNPD HNRNPDL HNRNPF HNRNPH1 HNRNPH2 HNRNPH3 HNRNPK HNRNPL HNRNPM HNRNPR HNRNPU HNRNPUL1 HNRNPUL2 HP1BP3 HRNR HS2ST1 HSD17B4 HSP90AA1 HSP90AB1 HSP90B1 HSPA1A HSPA4 HSPA5 HSPA8 HSPA9 HSPB1 HSPD1 HSPE1 HYOU1 IARS1 IDH2 IGF2BP1 IGF2BP2 IGF2BP3 IK ILF2 ILF3 IMMT IMP3 IMP4 IMPDH2 INA INF2 INSM1 INTS6 IQGAP1 IRS4 ISG20L2 ISY1 ITIH2 ITPKB ITPR1 ITPR2 ITPR3 ITPRID2 ITSN2 JCAD JUP KCNN3 KCTD10 KDM1A KDM2A KEAP1 KHDRBS1 KHSRP KIAA1671 KIF14 KIF20A KIF21A KIF22 KIF23 KIF2A KIF4A KIF5B KIFC1 KIRREL1 KLHL7 KMT2A KNOP1 KPNA1 KPNA2 KPNB1 KPRP KRI1 KRR1 KRT1 KRT10 KRT14 KRT16 KRT17 KRT18 KRT2 KRT4 KRT5 KRT6A KRT6B KRT7 KRT73 KRT77 KRT78 KRT8 KRT80 KRT9 KTN1 LACTB LAMTOR4 LARP1 LAS1L LBR LDHA LEMD2 LEO1 LETMD1 LGALS1 LGALS7 LIG3 LIMA1 LIMCH1 LIN28A LIN7C LLPH LMNA LMNB1 LMNB2 LMO7 LRCH1 LRCH2 LRCH3 LRIF1 LRPPRC LRRC59 LRRFIP2 LRWD1 LSM12 LSM14B LSM6 LSR LTF LUC7L LUC7L2 LUC7L3 LUZP1 LY6D LYAR LYN LYZ LZTS2 LZTS3 MACF1 MACROH2A1 MACROH2A2 MAD2L1 MAGI1 MAGOHB MAGT1 MAK16 MAP1B MAP2 MAP4 MAP7D1 MARK2 MARK3 MARS1 MAT2A MATR3 MBD3 MCM2 MCM5 MCM6 MCM7 MDC1 MDK MECP2 MED1 MED17 MED4 MEN1 MEX3A MFAP1 MFGE8 MGST3 MIB1 MIDEAS MIF MINK1 MKI67 MLH1 MOGS MORC2 MOV10 MOXD1 MPDZ MPHOSPH10 MPP7 MPRIP MRE11 MROH2B MRPL1 MRPL11 MRPL22 MRPL23 MRPL34 MRPL36 MRPL48 MRPS12 MRPS17 MRPS25 MRPS26 MRPS5 MRTO4 MSH2 MSH6 MT-CO2 MTA1 MTA2 MTCL1 MTCL3 MTDH MTMR1 MTPAP MTREX MYADM MYBBP1A MYCBP2 MYEF2 MYH10 MYH14 MYH9 MYL12B MYL4 MYL6 MYL6B MYLK MYO10 MYO18A MYO19 MYO1B MYO1C MYO1D MYO1E MYO5A MYO5B MYO5C MYO6 NACC1 NASP NAT10 NAV1 NCAPD3 NCAPG2 NCAPH2 NCBP1 NCBP2 NCCRP1 NCKAP1 NCOA5 NDC1 NDUFC1 NDUFS1 NEFL NEFM NES NET1 NEXN NF2 NFIA NFIC NFIX NGDN NHP2 NIFK NIP7 NIPBL NIPSNAP2 NKAP NKRF NKTR NLE1 NME1 NME4 NMNAT1 NNT NOC2L NOC3L NOC4L NOL10 NOL11 NOL12 NOL6 NOL7 NOL9 NOLC1 NOM1 NONO NOP10 NOP14 NOP16 NOP2 NOP53 NOP56 NOP58 NPAS3 NPM1 NPM3 NR2F1 NRF1 NSA2 NSD2 NSMCE1 NSMCE3 NTPCR NUCLEOLIN NUDT21 NUFIP2 NUMA1 NUMB NUP107 NUP133 NUP153 NUP155 NUP160 NUP188 NUP205 NUP210 NUP214 NUP35 NUP42 NUP50 NUP54 NUP58 NUP62 NUP85 NUP88 NUP93 NUP98 NUSAP1 NVL NXF1 OBI1 OBSCN OGDH OLIG2 OPA1 ORC2 ORC5 OSBPL8 OSR2 P4HA2 P4HB PA2G4 PABPC1 PABPC4 PABPN1 PACSIN3 PAK1IP1 PALM2AKAP2 PALS1 PALS2 PARD3 PARP1 PATJ PAWR PAXBP1 PBRM1 PCBP1 PCBP2 PCID2 PCM1 PCMT1 PCNA PCNT PDCD11 PDIA3 PDS5B PDZD11 PEAK1 PELP1 PES1 PEX5 PFKM PFN1 PFN2 PGAM2 PGAM5 PGK1 PHACTR3 PHB1 PHB2 PHC2 PHF10 PHF2 PHF5A PHGDH PHIP PHLDB2 PI4KA PIK3C2A PIK3R1 PISD PKD2 PKM PKP1 PKP2 PKP4 PLCD3 PLD3 PLEC PLEKHA5 PLEKHA6 PLEKHA7 PLEKHG3 PLK1 PLRG1 PLS3 PMEL PMVK PNN POF1B POGZ POLDIP3 POLR1A POLR1B POLR1C POLR1D POLR1E POLR1G POLR2A POLR2B POLR2C POLR2E POLRMT POM121C PON1 POP1 POTEE PPAN PPIA PPIB PPIG PPIL1 PPP1CA PPP1CB PPP1CC PPP1R10 PPP1R12A PPP1R12B PPP1R18 PPP1R9A PPP1R9B PPP2R1A PQBP1 PRC1 PRDM15 PRDX1 PRDX2 PRDX4 PRDX6 PREB PRKAR2A PRKDC PRKRA PRNP PROX1 PRP4K PRPF19 PRPF3 PRPF31 PRPF38A PRPF38B PRPF40A PRPF6 PRPF8 PRR11 PRRC2A PRRC2C PSD3 PSIP1 PSMA5 PSMA6 PSMC1 PSMC2 PSMC3 PSMC5 PSMC6 PSMD11 PSMD13 PSMD14 PSMD2 PSMD3 PSPC1 PTBP1 PTCD3 PTDSS1 PTN PTPN13 PTPRG PUF60 PUM1 PUM3 PURA PURB PWP1 PWP2 QPCTL RAB11FIP1 RAB11FIP5 RAB13 RAB1A RAB35 RAB5C RAB7A RAC3 RACGAP1 RACK1 RADX RAE1 RAI14 RALBP1 RALY RAN RANBP1 RANBP2 RANGAP1 RAP1B RAP2A RARS1 RASAL2 RBBP4 RBBP5 RBM10 RBM12B RBM14 RBM15 RBM15B RBM17 RBM22 RBM25 RBM26 RBM27 RBM28 RBM34 RBM39 RBM4 RBM8A RBMX RBMX2 RBPJ RCC2 RCL1 RCN1 RCOR3 REEP3 REEP4 REPS1 REXO4 RFC1 RFC2 RFC3 RFC4 RFC5 RFLNB RFTN1 RFX4 RGS19 RIF1 RING1 RIOX1 RMND1 RNF2 RNF20 RNPC3 ROCK2 RP2 RP9 RPA1 RPF1 RPF2 RPL10 RPL10A RPL11 RPL12 RPL13 RPL13A RPL14 RPL15 RPL17 RPL18 RPL18A RPL19 RPL21 RPL22 RPL22L1 RPL23 RPL23A RPL24 RPL26 RPL26L1 RPL27 RPL27A RPL28 RPL29 RPL3 RPL30 RPL31 RPL32 RPL34 RPL35 RPL35A RPL36 RPL36A RPL36AL RPL37 RPL37A RPL38 RPL39 RPL4 RPL5 RPL6 RPL7 RPL7A RPL7L1 RPL8 RPL9 RPLP0 RPLP1 RPLP2 RPN1 RPRD1B RPRD2 RPS10 RPS11 RPS12 RPS13 RPS14 RPS15 RPS15A RPS16 RPS17 RPS18 RPS19 RPS19BP1 RPS2 RPS20 RPS21 RPS23 RPS24 RPS25 RPS26 RPS27 RPS27A RPS28 RPS29 RPS3 RPS3A RPS4X RPS4Y1 RPS5 RPS6 RPS7 RPS8 RPS9 RPSA RRAS2 RRBP1 RRP1 RRP12 RRP15 RRP1B RRP7A RRP8 RRP9 RRS1 RSBN1L RSF1 RSL1D1 RSL24D1 RTCB RUVBL1 RUVBL2 S100A10 S100A6 SACK1D SAFB SAFB2 SALL1 SALL4 SAMD1 SAP18 SAR1A SART1 SATB2 SCAF1 SCAF11 SCAF8 SCCPDH SCRIB SDC1 SDC2 SEC13 SEC16A SEC61A1 SEC61B SELENOH SENP3 SEPTIN11 SEPTIN9 SERBP1 SERPINB12 SERPINB3 SERPINB4 SERPINH1 SETDB1 SETSIP SF1 SF3A1 SF3A2 SF3A3 SF3B1 SF3B2 SF3B3 SF3B4 SF3B6 SFPQ SGPL1 SHMT2 SHROOM2 SHROOM3 SIN3A SIPA1L1 SIPA1L3 SKI SLC25A1 SLC25A10 SLC25A11 SLC25A13 SLC25A22 SLC25A25 SLC25A3 SLC25A4 SLC25A5 SLC25A6 SLC35E1 SLIRP SLIT2 SLTM SMARCA1 SMARCA4 SMARCA5 SMARCB1 SMARCC1 SMARCC2 SMARCD1 SMARCD3 SMARCE1 SMC1A SMC2 SMC3 SMC4 SMC5 SMC6 SMCHD1 SMG6 SMIM36 SMN1 SMNDC1 SMPDL3B SMU1 SNAP23 SND1 SNIP1 SNRNP200 SNRNP27 SNRNP40 SNRNP70 SNRPA SNRPA1 SNRPB SNRPB2 SNRPD1 SNRPD2 SNRPD3 SNRPE SNU13 SNW1 SON SORBS2 SOX2 SOX21 SOX3 SP9 SPATS2L SPECC1 SPECC1L SPOUT1 SPTA1 SPTAN1 SPTBN1 SPTBN2 SPTY2D1 SRCAP SREK1IP1 SRFBP1 SRGAP2 SRP14 SRP9 SRPK1 SRPK2 SRPRB SRRM1 SRRM2 SRRT SRSF1 SRSF10 SRSF2 SRSF3 SRSF4 SRSF5 SRSF6 SRSF7 SRSF9 SS18 SS18L1 SSBP1 SSR1 SSRP1 STAU1 STAU2 STOM STOML2 STON2 STRAP STT3A SUCLG1 SUGP2 SUGT1 SUMO3 SUN1 SUN2 SUPT16H SURF6 SUZ12 SVIL SYNCRIP SYNE2 SYT2 TAF12 TAF2 TAF4 TAF5L TAF6 TAF8 TARDBP TASOR TASOR2 TBL2 TBL3 TBP TCERG1 TCF12 TCF7L2 TCOF1 TCP1 TEAD4 TECR TERF2 TERF2IP TEX10 TFAM TFB1M TFIP11 TFRC TGM3 THBS3 THOC1 THOC2 THOC3 THOC5 THOC6 THOC7 THRAP3 TJP1 TJP2 TM7SF2 TMA16 TMCC3 TMCO1 TMEM109 TMEM160 TMEM43 TMOD1 TMOD2 TMOD3 TMPO TMSB10 TMT1B TMX1 TNFAIP1 TOE1 TOLLIP TOP1 TOP2A TOP2B TOP3A TOPBP1 TOX4 TP53 TP53BP1 TPI1 TPM1 TPM3 TPM4 TPR TPRN TPX2 TRA2A TRA2B TREX1 TRIM21 TRIM28 TRIM29 TRIOBP TRIP12 TRPS1 TRRAP TSLIG3A TSR1 TSR3 TTR TUBA1A TUBA4A TUBB TUBB2A TUBB2B TUBB3 TUBB4B TUFM TUSC3 TWF1 TXN U2AF1 U2AF2 U2SURP UACA UBA1 UBA5 UBA52 UBAP2L UBE2D3 UBL5 UBTF UFC1 UFL1 UFM1 UHRF1 ULBP3 UNC45A UPF1 UQCRC2 URB1 USP10 USP39 USP7 UTP11 UTP14A UTP15 UTP18 UTP20 UTP3 UTP4 UTP6 VDAC1 VDAC2 VDAC3 VEZF1 VIM VPS72 VRK3 VTN WBP11 WDR1 WDR12 WDR18 WDR3 WDR33 WDR36 WDR43 WDR46 WDR48 WDR5 WDR6 WDR74 WDR75 WDR76 WIZ WTAP XAB2 XPR1 XRCC1 XRCC5 XRCC6 XRN2 YAP1 YBX1 YBX3 YES1 YLPM1 YME1L1 YTHDC1 YTHDC2 YTHDF2 YWHAB YWHAE YWHAG YWHAQ YWHAZ ZBTB20 ZC3H11A ZC3H13 ZC3H14 ZC3H18 ZC3HAV1 ZCCHC17 ZCCHC3 ZCCHC9 ZDHHC5 ZEB2 ZFC3H1 ZFR ZKSCAN1 ZKSCAN8 ZMYM4 ZMYND8 ZNF106 ZNF148 ZNF207 ZNF22 ZNF280C ZNF281 ZNF292 ZNF316 ZNF317 ZNF318 ZNF326 ZNF384 ZNF385A ZNF462 ZNF512 ZNF532 ZNF593 ZNF608 ZNF609 ZNF638 ZNF644 ZNF687 ZNF768 ZNF800 ZNF845

Column: NIHMS2190708-supplement-4.xlsx-Table_S3-Unnamed_1
Genes (629): ABT1 ACIN1 ACTC1 ACTL6A ACTN4 AHCTF1 AHCY AHDC1 AHSG AKAP1 AKAP17A ALDOA ALYREF AMOT ANXA1 AP2A1 AP2B1 AP2M1 ARG1 ARGLU1 ARHGEF2 ARL14EP ATAD3A ATP5F1A ATP5F1B ATP5F1C BANF1 BAZ1B BAZ2A BCLAF1 BMS1 BOP1 BRD1 BRIX1 BUB3 C11orf98 C1QBP C1orf174 C1orf35 CAD CALM1 CALML5 CAPRIN1 CASK CASP14 CBX3 CBX5 CBX8 CCDC137 CCDC59 CCDC71L CCDC86 CCT8 CDK1 CDSN CEBPZ CENPB CENPC CENPV CFL2 CGN CHAF1B CHD4 CHTOP CKB CLTC CMAS COIL CORO2B CPS1 CPSF6 CPSF7 CRABP1 CSE1L CSNK2A1 CSNK2B CSTA CTCF DCAF13 DDRGK1 DDX1 DDX10 DDX17 DDX18 DDX21 DDX23 DDX24 DDX27 DDX39A DDX47 DDX5 DDX50 DDX52 DDX54 DDX56 DEK DHCR7 DHX15 DHX30 DHX37 DHX9 DKC1 DNAJC9 DNTTIP2 DSC1 DSP DSTN DTX4 EBNA1BP2 EEF1A1 EEF1B2 EEF1G EEF2 EFHD2 EFTUD2 EHMT2 EIF4A1 EIF4A3 EIF6 ELAVL1 EMG1 ENO1 ERH ETFA EXOSC10 EXOSC9 FAU FBL FCF1 FLNA FSAF1 FSCN1 FTSJ3 FUS FXR1 FXR2 FYTTD1 G3BP1 GAPDH GAR1 GATAD2A GATAD2B GLIPR2 GLYR1 GNAI2 GNAI3 GNL2 GNL3 GPATCH4 GRN GRWD1 GSN GTF3C1 GTPBP4 H1-0 H1-10 H1-2 H1-3 H1-5 H2AC21 H2AC4 H2AX H2AZ1 H2BC18 H2BC26 H2BC3 H2BC5 HBA1 HBB HDAC2 HEATR1 HMGCS1 HNRNPA0 HNRNPA1 HNRNPA3 HNRNPD HNRNPF HNRNPH1 HNRNPH2 HNRNPH3 HNRNPK HNRNPL HNRNPM HNRNPR HNRNPU HNRNPUL2 HP1BP3 HRNR HSP90AA1 HSP90AB1 HSP90B1 HSPA1A HSPA5 HSPA8 HSPA9 HSPB1 HSPD1 HSPE1 IGF2BP1 IGF2BP3 ILF2 ILF3 IMMT IMP3 IMP4 INA INTS6 IQGAP1 ISG20L2 ITIH2 JUP KHDRBS1 KHSRP KIF23 KIFC1 KMT2A KNOP1 KPNA1 KPNB1 KPRP KRI1 KRR1 KRT17 KRT18 KRT6B KRT7 KRT78 KRT8 KRT80 LARP1 LBR LGALS1 LLPH LMNB1 LMNB2 LTF LUC7L2 LUC7L3 LYAR LYZ MACROH2A1 MACROH2A2 MAGOHB MAGT1 MAK16 MAT2A MATR3 MCM2 MCM5 MCM6 MCM7 MIF MKI67 MPHOSPH10 MRPL36 MRTO4 MSH2 MTA1 MTA2 MTREX MYBBP1A MYH14 MYH9 MYO1D NAT10 NCBP1 NCCRP1 NCOA5 NES NGDN NHP2 NIFK NIP7 NKRF NLE1 NME1 NMNAT1 NOC2L NOC3L NOC4L NOL10 NOL11 NOL12 NOL6 NOL7 NOLC1 NOM1 NONO NOP10 NOP14 NOP16 NOP2 NOP53 NOP56 NOP58 NPM1 NPM3 NSA2 NSD2 NUCLEOLIN NUMA1 NUP155 NUP205 NUP93 NUSAP1 NVL NXF1 PABPC1 PAK1IP1 PARP1 PATJ PBRM1 PCBP1 PCBP2 PCNA PDCD11 PDIA3 PES1 PFN1 PFN2 PGAM2 PGAM5 PGK1 PHB1 PHB2 PHF2 PHGDH PHIP PKM PKP1 PLEC PLRG1 PNN POGZ POLDIP3 POP1 PPAN PPIA PPIB PPP1CA PPP1CB PPP1R9B PRDM15 PRDX1 PRDX2 PRDX6 PRKDC PRKRA PRPF19 PRPF3 PRPF40A PRPF6 PRPF8 PSMC1 PTBP1 PUM3 PWP1 PWP2 RAB1A RAC3 RACGAP1 RACK1 RALY RAN RANBP1 RBBP4 RBM12B RBM14 RBM15 RBM22 RBM28 RBM34 RBM39 RBM4 RBMX RBMX2 RCC2 RCL1 REXO4 RFC1 RFC5 RP9 RPF1 RPF2 RPL10 RPL10A RPL11 RPL12 RPL13 RPL13A RPL14 RPL15 RPL17 RPL18 RPL18A RPL19 RPL21 RPL22 RPL22L1 RPL23 RPL23A RPL24 RPL26 RPL26L1 RPL27 RPL27A RPL28 RPL29 RPL3 RPL30 RPL31 RPL32 RPL34 RPL35 RPL35A RPL36 RPL36A RPL36AL RPL37 RPL39 RPL4 RPL5 RPL6 RPL7 RPL7A RPL7L1 RPL8 RPL9 RPLP0 RPLP1 RPLP2 RPS10 RPS11 RPS12 RPS13 RPS14 RPS15 RPS15A RPS16 RPS17 RPS18 RPS19 RPS19BP1 RPS2 RPS20 RPS21 RPS23 RPS24 RPS25 RPS26 RPS27 RPS28 RPS29 RPS3 RPS3A RPS4X RPS4Y1 RPS5 RPS6 RPS7 RPS8 RPS9 RPSA RRBP1 RRP1 RRP12 RRP15 RRP1B RRP7A RRP8 RRP9 RRS1 RSF1 RSL1D1 RSL24D1 RTCB RUVBL1 RUVBL2 S100A10 S100A6 SAFB SAFB2 SAP18 SART1 SDC1 SENP3 SERBP1 SERPINB12 SERPINH1 SETDB1 SETSIP SF3B1 SF3B2 SF3B3 SFPQ SHROOM3 SLC25A1 SLC25A11 SLC25A13 SLC25A3 SLC25A5 SLC25A6 SLTM SMARCA1 SMARCA4 SMARCA5 SMARCB1 SMARCC2 SMARCD1 SMC1A SMCHD1 SND1 SNRNP200 SNRNP70 SNRPB SNRPD1 SNRPD2 SNRPD3 SNU13 SNW1 SON SPECC1 SPOUT1 SPTY2D1 SRP14 SRP9 SRPK2 SRRM2 SRSF1 SRSF10 SRSF2 SRSF3 SRSF5 SRSF6 SRSF7 SRSF9 SSBP1 SSRP1 STAU1 STAU2 STON2 SUGP2 SUMO3 SUPT16H SURF6 SUZ12 SVIL SYNCRIP TARDBP TBL3 TCOF1 TCP1 TFAM TGM3 THRAP3 TMOD3 TMPO TMSB10 TOE1 TOP1 TOP2A TOP2B TRA2B TRIM28 TUBA4A TUBB TUBB2B TUBB3 TUBB4B TUFM TXN U2AF1 U2AF2 U2SURP UBA1 UBA52 UBTF UHRF1 UQCRC2 USP39 UTP11 UTP14A UTP15 UTP18 UTP3 UTP4 UTP6 VDAC1 VDAC2 VDAC3 VEZF1 VTN WDR12 WDR3 WDR36 WDR43 WDR46 WDR74 WDR75 WDR76 XRCC5 XRCC6 XRN2 YBX1 YBX3 YES1 YTHDC1 YWHAB YWHAE YWHAG YWHAQ YWHAZ ZC3H11A ZC3HAV1 ZCCHC3 ZFR ZKSCAN8 ZNF22 ZNF280C ZNF317 ZNF326 ZNF462 ZNF512 ZNF638 ZNF644 ZNF687 ZNF768 ZNF800 ZNF845

Column: NIHMS2190708-supplement-5.xlsx-Table_S4-Table_S4_Downregulated_genes_upon_NAT10_knockdown_in_GSCs
Genes (406): A2M A4GALT ACAA2 ACOT7 ACTN1 ADAM12 ADAMTS15 ADAMTS4 ADAR ADM ADORA1 ADORA2B ADSS1 AHNAK2 AK4 ALPK2 AMIGO2 ANGPTL2 ANK1 ANXA2 AP1S3 API5 APIP APOBEC3B APOBEC3C APOE APOL4 APOLD1 ARAP3 ARHGAP29 ARL5B ARL6IP5 ASCC3 ATG4A ATP6V1C2 ATP6V1F AVL9 B3GALNT2 BAALC BCL6 BID BIRC5 BMAL2 BMP5 BST2 BTBD10 C1QL4 C4orf54 CA12 CA13 CA9 CABLES2 CALM3 CAND2 CANT1 CCNF CD109 CDC42EP4 CDH5 CEND1 CHAC2 CHMP1B CHMP2B CHRNA9 CHST2 CHST6 CLCN4 CNIH3 CNN2 CNTNAP3 CNTNAP3B COL13A1 COL22A1 COL23A1 COL9A3 COMMD10 CORO1A CP CPAMD8 CPEB4 CPXM1 CREM CSPG4 CXCL2 CXCL5 CXCL8 CYB561 CYTL1 DACT3 DCPH1 DCTN3 DESI2 DHFR2 DHRS2 DISC1 DNM1 DPH3 DPYSL2 DR1 DRAXIN DUSP26 EBI3 ECM1 EGF EGFL7 EGR1 EGR3 ELK3 ELMOD1 EMID1 EMILIN1 EMILIN2 EMILIN3 EMP1 EMP3 ENDOD1 ENTREP3 EPAS1 F2RL2 F3 FAM171A1 FAM43A FBLN2 FGFBP3 FLNB FNDC3A FOS FOSL2 FOXRED2 FUOM GAB3 GABRE GAP43 GEM GGN GLIPR1 GLO1 GLUD1 GNB4 GNG12 GPR3 GRB10 GRIN2C GRK3 H1-0 H3-3B HAP1 HBEGF HHIP HNRNPF HNRNPUL1 HPS6 HTRA1 HTRA3 IDS IER5L IFI16 IGFBP7 IL2RB IL4R IL6R IL6ST IMPA1 INSYN2A IQCJ-SCHIP1 IRAK1 IRAK2 ITGA1 ITGA5 ITGA6 ITGB3 ITM2B JPH4 JTB KBTBD8 KCNF1 KCNG1 KCNIP1 KCNJ2 KCNMA1 KCTD10 KLHDC7A KRT16 KRT7 LAMB3 LDAH LDHA LGALS3 LHPP LIMA1 LIMCH1 LKAAEAR1 LMO2 LRRN3 LRRTM2 LSP1 LY96 LYNX1 LZTS1 MAP2K4 MBTPS2 MCAM MFN2 MGST1 MLEC MMD MMP2 MRC2 MREG MROH6 MRPL35 MTMR4 NAGA NAMPT NAP1L3 NAT10 NDN NDRG1 NDUFA10 NEFL NFIC NFKBIZ NHLRC2 NHSL2 NIPAL2 NNMT NPTX1 NPTXR NRAS NRP1 NRP2 NT5E NUAK1 NWD2 NXPH4 OAS2 OGFRL1 OLFML2A OSMR OSTM1 OTUD6B P2RX7 PAK1IP1 PALLD PAM PAPPA PAPSS2 PAQR3 PCDHAC2 PCOLCE PDE1C PDE3B PDGFA PDIA6 PDK3 PEA15 PGAP4 PGM2L1 PHLDA2 PKIG PLA2G3 PLAC9 PLAU PLCD3 PLXNA4 PMEPA1 PMP22 POC1A PODXL POLE3 POLR1F PPFIA4 PPP1CB PREB PRKAA2 PRKAR1A PRKAR2A PRNP PROCR PROS1 PTCHD4 PTPRG PYGB RAB7B RAB8B RAD23B RASEF RASL10A RECK REEP3 RFLNB RGS17 RGS6 RNF11 RNF150 RNF182 RPL36AL RPS4Y1 RWDD1 S100A4 SCARA3 SCD SCN4B SDC3 SELENOS SEMA7A SERPINE1 SFXN1 SHCBP1 SHMT2 SLC16A1 SLC1A3 SLC2A3 SLC35B4 SLC35E4 SLC39A10 SLC47A2 SLC5A6 SLC6A6 SLC7A6 SLCO2A1 SLCO3A1 SMIM13 SMOX SNX2 SOCS3 SOD2 SPARC SPOCD1 SPOPL SPP1 SPRED3 SPRYD3 SPSB1 SRPX SRPX2 SSH3 SSPN ST14 ST6GALNAC6 ST8SIA5 STEAP1B STING1 STMN4 STRA6 STYX SUSD1 SUSD5 SV2A SVEP1 SYNE3 SYNGR3 SYNJ2 SYNPO TAGLN2 TBPL1 TEX15 TFRC TGFB3 TGFBI TIMM17A TIMP1 TK1 TM9SF4 TMED9 TMEM132B TMEM154 TMEM209 TMEM245 TMEM41B TMEM45A TMSB15B TMSB4X TMT1B TNC TNFRSF12A TNFRSF1A TOR1B TOX2 TRAF1 TRMT112 TRPM8 TTBK1 TTL TTYH3 TUBB6 UGCG UHMK1 ULBP3 UNC5B UTP23 VCL VEGFA WBP1L WLS WWC2 WWC3 WWTR1 XBP1 XYLT1 YWHAG ZC3H12A ZCCHC24 ZMPSTE24 ZMYND15 ZNF595

Column: NIHMS2190708-supplement-6.xlsx-Table_S5-Table_S5_ac4C_modified_promoter_R-loop_related_genes
Genes (725): A2M AASS ABCA5 ABCB9 ABCC5 ABHD17A ACAD10 ACAP2 ACIN1 ACSL3 ACTB ACTG1 ADAM19 ADD1 ADD3 ADGRA3 ADGRB1 ADGRL3 ADNP ADPGK AGAP1 AGO1 AGRN AHDC1 AKT2 AKT3 ALDOA ALG8 ANAPC1 ANKHD1 ANKIB1 ANKRD11 ANKRD13D ANKRD27 ANKS6 AOC2 AP2A2 APP ARFGAP1 ARHGAP17 ARHGEF10 ARHGEF11 ARHGEF2 ARHGEF7 ARHGEF9 ARID1B ASAP1 ASH1L ASMTL ASPRV1 ASS1 ASXL1 ATAD3B ATE1 ATG2B ATN1 ATP13A3 ATP2A2 ATP2C1 ATP5MC2 ATP9B ATXN1 ATXN2L BCL2L13 BICD1 BIRC6 BLCAP BLOC1S2 BOC BRD8 BRD9 BRF1 BSG BUD23 C1QBP C2CD5 CA14 CABIN1 CALCOCO2 CAPN2 CAPRIN2 CATSPER3 CCAR1 CCDC88A CCDC97 CCM2 CCT6A CD164 CD81 CDC25B CDC34 CDK10 CDK12 CDK13 CDK16 CDK5RAP2 CDKN2A CDYL CELSR1 CENPT CEP192 CEP250 CEP83 CEP85L CERS4 CFDP1 CHD1 CHD2 CHD7 CHD8 CHLSN CIRBP CKB CLASP1 CLCC1 CLHC1 CLIP2 CLU CNOT1 CNOT12 CNTRL COL23A1 COL27A1 COL6A1 COLGALT2 COQ4 CORO1C CPNE1 CPNE7 CRLS1 CROCC CSNK1A1 CSNK2A1 CSPP1 CTBP1 CTBP2 CTNNB1 CTNNBIP1 CTTN CTTNBP2 CUL3 CUTA CYTH1 DALRD3 DAPK3 DCUN1D2 DDB1 DDX21 DDX39B DDX46 DENND5A DGKZ DHX15 DHX34 DHX36 DIAPH1 DICER1 DIP2A DNAJA3 DNM1 DNMT1 DYNC1H1 DYRK1A EEF1A1 EEF1D EEF2 EGFR EGR1 EHMT1 EIF2AK1 EIF2AK4 EIF2S3 EIF3B EIF3D EIF3E EIF3K EIF3L EIF4A2 EIF4B EIF4E EIF4G1 EIF4G2 EIF4G3 EIF4H ELK4 ENAH ENC1 ENOSF1 EPB41L2 ERICH1 ERO1A ETFA ETNK2 EXOC3 EXOC5 EXOSC7 EXT1 FAM50A FANCA FANCI FANCL FASN FBXO31 FBXW7 FDPS FEZ2 FILIP1L FIP1L1 FKBP10 FKBP11 FKBP9 FLNA FMNL2 FNBP4 FREM2 FTH1 FUS GABPB1 GAD1 GAL3ST1 GALNT11 GAP43 GAPDH GATAD2A GATAD2B GCNA GIGYF1 GLG1 GLRX3 GLS GNAS GNPAT GOLGA1 GOLPH3 GON4L GP1BB GPATCH8 GPBP1L1 GPI GPM6A GPM6B GPN3 GPR155 GRB10 GSE1 GSK3B GTF2I HDAC1 HDAC2 HDLBP HECTD1 HEG1 HELLS HERC4 HIPK2 HLTF HM13 HMGN1 HNRNPA1 HNRNPC HNRNPD HNRNPK HNRNPL HNRNPLL HNRNPM HOOK2 HOXB3 HSP90AA1 HSP90AB1 HSPA12A HSPD1 IBTK IFT122 IGF1R IGF2BP2 IGF2R IGFBP2 ILF3 INPP1 INTS3 INTS9 IP6K1 IP6K2 ITGA7 ITGB1BP2 ITSN1 JAG1 JAK1 JPT1 KANSL1 KANSL3 KAT6A KATNBL1 KDM1A KDM5B KIAA0319L KIF21A KLC1 KLF6 KLHDC8A KMT2A KMT2C KMT2D KMT2E KNOP1 KPNB1 LAMA5 LARP1 LARP4B LCOR LDB2 LENG9 LIFR LMNA LONP1 LRCH3 LRIG3 LRP1B LRP8 LRSAM1 LUC7L LUC7L2 LUC7L3 LZTR1 MACF1 MALT1 MAN1B1 MAP2 MAP3K4 MAP4K4 MAPK1IP1L MARK1 MARK3 MAST2 MATR3 MBD3 MBD5 MCM3 MDC1 MDM2 MFSD8 MGRN1 MIB1 MICAL3 MIS18BP1 MLF2 MPRIP MRPL34 MRPL52 MRPS5 MSH5 MSI2 MTAP MTHFD1 MTHFD2 MTR MTSS1 MUS81 MVP MYBBP1A MYH9 MYL6 MYO10 MYO1B MYSM1 NAA10 NAP1L1 NASP NBEA NCAM1 NCAPD2 NDRG1 NDST1 NEMF NES NFIA NFIB NONO NOP56 NOVA1 NPDC1 NPLOC4 NPM1 NRBP2 NRG1 NSRP1 NUCLEOLIN NUDCD3 NUP205 NUP98 NUSAP1 OLA1 OPA1 OSBPL9 PAAF1 PABPC1 PABPN1 PAPOLA PARD3 PARN PARP12 PARP6 PAXBP1 PBLD PBX1 PCBP2 PCDHGC3 PCID2 PCM1 PCNP PCNX1 PCNX2 PCSK7 PDCD2L PDCD7 PDE10A PDE8A PDP1 PDS5A PEAK1 PELP1 PEX39 PFKFB3 PFKP PGAP1 PHB2 PHC2 PHIP PICALM PIK3R2 PITRM1 PKM PLCG1 PLEKHA4 PLXND1 PMM2 POGZ POLD2 POLDIP3 POLR1C POLR2B POM121C PPFIBP1 PPIA PPP1CB PPP1R10 PPP1R9B PPP2CA PPP2R1B PPP2R5C PRDM4 PRKD3 PRKDC PRP4K PRPF38B PRPF8 PRR14L PRRC2C PSAP PSD3 PSMC6 PSRC1 PTCH1 PTK2 PTK7 PTMS PTPN12 PTPRD PTPRG PTPRS PTPRZ1 PXN QKI QRICH1 RAB10 RAC1 RACK1 RAD51B RAD52 RAF1 RALGDS RASAL2 RBFOX2 RBM25 RBM3 RBM39 RBM5 RBMX RBPJ RC3H1 RCOR3 REC8 REV3L RFX3 RGL4 RGS6 RHOJ RIF1 RIMKLB RMND5A RNF10 RNF114 RNF149 RNF19A RNF4 RNPS1 RPL11 RPL18A RPL21 RPL22L1 RPL31 RPL34 RPL35A RPL37 RPL41 RPL5 RPL7 RPL7L1 RPL9 RPLP0 RPS15A RPS17 RPS18 RPS23 RPS24 RPS29 RPS4X RPS6 RPS7 RPS9 RPSA RSKR RSRP1 RTN4 RTTN RUFY3 RUNX1 SACS SAE1 SAFB SAFB2 SATB2 SCD SCMH1 SDCCAG8 SEC23A SEC31A SEC61A1 SEC61A2 SECISBP2 SEMA4C SEMA6A SENP6 SESTD1 SETD2 SETD5 SF1 SFSWAP SH3BP4 SHC3 SHISA5 SIN3B SIPA1L1 SKI SKP1 SLC1A3 SLC20A1 SLC20A2 SLC22A23 SLC25A32 SLC25A6 SLC37A3 SLC38A10 SLC4A7 SLCO4A1 SMAD3 SMAD4 SMARCC1 SMARCD3 SMC4 SMCHD1 SMG5 SMYD3 SNU13 SNX14 SON SOS1 SOX12 SPAG5 SPAG9 SPATA6 SPEG SPIDR SPTAN1 SREK1 SRGAP3 SRPK2 SRRM2 SRSF10 SRSF11 SRSF3 SSBP4 SSH1 STAG1 STARD7 STAT3 STK17A STK36 STRADA STT3B SUB1 SVIL SYNGAP1 TAF15 TAF2 TAPT1 TARBP1 TBC1D17 TBC1D32 TBC1D5 TBCA TBCD TBL1X TBL1XR1 TCERG1 TCF20 TCF25 TCF4 TEAD1 TENM2 TFRC TIAL1 TICRR TIGAR TIMM10 TJP1 TKT TLK2 TM9SF3 TMCC1 TMEM165 TMEM181 TMEM245 TMEM259 TMEM87B TNC TNRC18 TNRC6A TNRC6B TNRC6C TOP1 TOP6BL TPM4 TPP2 TRA2B TRAF3 TRAF5 TRAP1 TRIM28 TRIM44 TRIM65 TRIO TRIT1 TRMT61B TRPM7 TSPAN3 TTC28 TTC3 TUSC3 TUT4 UACA UBA1 UBAP2 UBAP2L UBC UBE2D2 UBE2H UBE4B UBR1 UBR4 UCK2 URB1 USP22 USP45 USP7 USP9X UTP6 VGLL4 VIM VMP1 VPS29 VPS37B WAC WDR27 WDR59 WDR6 WNK1 XPO1 XPO6 YBX3 YEATS2 YLPM1 YWHAE YY1 YY1AP1 ZBTB20 ZC3H11A ZC3H14 ZFHX4 ZFYVE16 ZFYVE26 ZNF160 ZNF195 ZNF207 ZNF217 ZNF274 ZNF410 ZNF451 ZNF512 ZNF587 ZNF609 ZNF644 ZNF655 ZNF704 ZNF827
